Paper: PMC2971460
Source: Rummagene, which extracts columns of genes from supplementary tables. Genes are given as human symbols even where the study used another organism, and not in the table's order.

Column: v1.xml-Table_1-Gene
Genes (6): ROBO2 SLIT2 GAPDH ROBO1 SLIT3 ROBO4
